Paper: PMC7123081
Source: Rummagene, which extracts columns of genes from supplementary tables. Genes are given as human symbols even where the study used another organism, and not in the table's order.

Column: 978-3-319-79026-8_Chapter_14.nxml--Cytokine_chemokine
Caption: hair and platelet dysfunction which can assist in identifying potential cases of HLH (Table **14.3**)  Genetic associations with HLHUnknownPRF1UNC13DSTX11STXBP2CD27LYSTRAB27AAP3B1BLOC1S6ITKNLRC4IL2RAIL-2RGWASSH2D1AXIAPADAPNPDCGRNEMOBTKMVKSLC7A7SUMF1MMACHCTBX5MAGT1IRF5
Genes (5): IL10, IL18, IL1B, IL6, TNF

Column: 978-3-319-79026-8_Chapter_14.nxml--Gene
Genes (27): ADA, AP3B1, BLOC1S6, BTK, CD27, IKBKG, IL2RA, IL2RG, IRF5, ITK, LYST, MAGT1, MMACHC, MVK, NLRC4, PNP, PRF1, RAB27A, SH2D1A, SLC7A7, STX11, STXBP2, SUMF1, TBX5, UNC13D, WAS, XIAP
